Paper: PMC6547761
Gene lists read by software from the paper's tables and supplementary files (Rummagene). Names were converted to human gene symbols, whatever the organism studied; row order is not kept.

Column: gkz193.nxml--Gene
Caption: pathway tend to overlap eCLIP peaks. Out of 29 336 exons that were tested, 53**1**  Exons reactive to NMD knockdown (q < 0.05) with cognate eCLIP peaks within 200 nts. Some exons have two slightly different variants. Exon coordinates are in GRCh37 genome assemblySRSF1HNRNPLSRSF7RBM5BCLAF1TRA2A
Genes (6): RBM5, SRSF1, HNRNPL, BCLAF1, SRSF7, TRA2A
